Paper: PMC5670244 (part 23 of 24)
Source: Rummagene, which extracts columns of genes from supplementary tables. Genes are given as human symbols even where the study used another organism, and not in the table's order.

Column: 41598_2017_15221_MOESM6_ESM.xlsx-GlattOut-Unnamed_585
Caption: The constructed network contained 21**5**  Supplementary Table 5
Genes (22): STX5 TLE4 UTP15 ZNF263 STX3 PCCA SLC26A2 SQSTM1 ST6GALNAC2 ZBTB9 ZNF3 TMEM41A PURA TUT7 SKIC3 UBFD1 TLR6 SPATA2 YIPF3 ZC3H8 STRADA PTEN

Column: 41598_2017_15221_MOESM6_ESM.xlsx-GlattOut-Unnamed_587
Caption: The constructed network contained 21**5**  Supplementary Table 5
Genes (24): SPI1 UBN1 SERINC1 ZNF384 PCID2 STX7 TTC39B ZNF267 PWP1 ZDHHC18 VASP SUPT16H PTMA TMCC3 SRSF11 ZFYVE16 ST8SIA4 YPEL3 NDC1 TM9SF1 SLC43A2 STRN4 SUMF2 ZDHHC7

Column: 41598_2017_15221_MOESM6_ESM.xlsx-GlattOut-Unnamed_589
Caption: The constructed network contained 21**5**  Supplementary Table 5
Genes (24): YTHDC2 PTPN12 SLC44A2 SRSF8 PDLIM7 SVIL ZNF337 STX10 PIP4P2 TMEM127 STAT3 ZFP36L2 ZNF41 ZNF217 TUBA1A ZFAND3 TMBIM1 SQSTM1 UBTD1 SERPINA1 TADA1 PXN VMP1 STXBP3

Column: 41598_2017_15221_MOESM6_ESM.xlsx-GlattOut-Unnamed_591
Caption: The constructed network contained 21**5**  Supplementary Table 5
Genes (24): ST3GAL2 ZNF420 TAB3 TMEM109 PTPRE STAT5B SYNJ1 ULK1 YY1AP1 ZMIZ1 DCAF1 SLC45A4 ZNF691 TALDO1 TMEM140 SS18 RAB24 TNFRSF1A ZNF263 PFKFB4 UBA1 ZFP36L1 STXBP2 SF3B3

Column: 41598_2017_15221_MOESM6_ESM.xlsx-GlattOut-Unnamed_593
Caption: The constructed network contained 21**5**  Supplementary Table 5
Genes (23): UBFD1 ZNF217 SH3GLB1 SUPT7L TAB2 UNC119 ZMYND11 TAF5L PYGL ZNF267 STX3 PHC2 TNFRSF1B WAS ZCCHC4 ZNF696 TMEM164 RAB35 SLC6A6 ST3GAL2 ZNF426 TMEM127 TARBP1

Column: 41598_2017_15221_MOESM6_ESM.xlsx-GlattOut-Unnamed_595
Caption: The constructed network contained 21**5**  Supplementary Table 5
Genes (24): ZNF45 RAB1A PHF21A TAX1BP1 SHOC2 RABGGTB ZNF786 TMEM234 SLCO3A1 TMEM154 ZNF76 TNFRSF9 ZBTB35 TBC1D10B WBP2 ZDHHC18 UBTD1 STAT3 TALDO1 TAF12 ZNF232 SUMF2 UPF1 STX5

Column: 41598_2017_15221_MOESM6_ESM.xlsx-GlattOut-Unnamed_597
Caption: The constructed network contained 21**5**  Supplementary Table 5
Genes (22): SKAP2 STAT6 ZNF451 ZNF746 WDTC1 RAD50 TOP3A TBC1D1 ZNF22 SMARCAD1 TMEM33 TET2 USP14 ZDHHC4 SVIL TDRD3 ZNF83 RAB21 PIK3CD UMPS STXBP2 TAF5L

Column: 41598_2017_15221_MOESM6_ESM.xlsx-GlattOut-Unnamed_599
Caption: The constructed network contained 21**5**  Supplementary Table 5
Genes (21): WWP2 RAB33B PINK1 TMEM41A SUPT7L TGFA TP53RK TEX10 ZFAND3 STX10 SLA TBL1X RAD51C USP37 SMC5 ZNF235 TAF5L TBC1D30 PIP4P2 ZNF467 USP24

Column: 41598_2017_15221_MOESM6_ESM.xlsx-GlattOut-Unnamed_601
Caption: The constructed network contained 21**5**  Supplementary Table 5
Genes (21): STX3 PIP4P2 ZNF253 UTP14A SMYD2 ZNF510 TFE3 TIPE2 TBXAS1 SYK PINX1 XPNPEP1 SLC22A4 TPD52L2 TALDO1 TGFBR2 RAB3D RAP1GDS1 USP54 ZFP14 TCERG1

Column: 41598_2017_15221_MOESM6_ESM.xlsx-GlattOut-Unnamed_603
Caption: The constructed network contained 21**5**  Supplementary Table 5
Genes (19): XPO4 SLC25A38 ZNF583 TDRD3 USP9Y PLCG2 ZFYVE1 SYNJ2BP THOC1 STXBP2 ZNF32 TNFSF14 TNFRSF1A RAB5B TBC1D1 RARA VASP TLR1 TREML2

Column: 41598_2017_15221_MOESM6_ESM.xlsx-GlattOut-Unnamed_605
Caption: The constructed network contained 21**5**  Supplementary Table 5
Genes (18): SNRNP40 ZMIZ1 SLC25A44 UTP15 TRIM37 RAB7A PLEKHA1 XPO6 TADA1 RASGRP4 TLR4 ZNF614 TOPORS VEZT TBC1D14 TOR1A ZNF383 TFE3

Column: 41598_2017_15221_MOESM6_ESM.xlsx-GlattOut-Unnamed_607
Caption: The constructed network contained 21**5**  Supplementary Table 5
Genes (20): TALDO1 ZNF451 TADA2B TBL1X ZNF22 RBAK VASP YARS2 UBA5 TFEB SMAD3 VRK3 TLR8 THUMPD1 TRIB1 RAF1 ZNF644 SPATA2 TP53INP1 PLEKHM1

Column: 41598_2017_15221_MOESM6_ESM.xlsx-GlattOut-Unnamed_609
Caption: The constructed network contained 21**5**  Supplementary Table 5
Genes (21): YIPF3 TBXAS1 TALDO1 THUMPD2 ZNF461 UBAP1 ZNF765 WBP2 TREM1 PLEKHO2 SMARCAL1 VAV1 ZNF235 RBBP7 RALB TRIM32 TBC1D1 THOC5 TM9SF1 TM9SF2 SPI1

Column: 41598_2017_15221_MOESM6_ESM.xlsx-GlattOut-Unnamed_611
Caption: The constructed network contained 21**5**  Supplementary Table 5
Genes (20): PLIN3 RAP2C WDR45 TBL1X TARBP1 RBM17 ZNF790 SMCHD1 YTHDC2 TM9SF2 TMBIM6 VDR ZNF467 THUMPD3 TREML2 TSHZ1 TET2 UBE2Q2 SQSTM1 ZPR1

Column: 41598_2017_15221_MOESM6_ESM.xlsx-GlattOut-Unnamed_613
Caption: The constructed network contained 21**5**  Supplementary Table 5
Genes (20): TMBIM6 TFE3 TBC1D1 SRA1 RBM41 RASGRP4 SMPD4 TRIB1 VPS13A ZNF510 TMCC1 ZNF800 THUMPD1 TTC31 WDR70 TCERG1 UBE4B YY1AP1 ZNF383 TIMM21

Column: 41598_2017_15221_MOESM6_ESM.xlsx-GlattOut-Unnamed_615
Caption: The constructed network contained 21**5**  Supplementary Table 5
Genes (20): ZBTB39 ZNF816 TMEM109 ZNF516 SS18 TMCC3 TGFBR2 TRIM25 UBN1 SNX10 TBL1X VPS13C PNO1 RBMX WIPI2 ZNF461 TIMP2 THUMPD3 RASSF2 TULP3

Column: 41598_2017_15221_MOESM6_ESM.xlsx-GlattOut-Unnamed_617
Caption: The constructed network contained 21**5**  Supplementary Table 5
Genes (21): VDR POLR1B VRK3 TSEN34 TMEM109 ZBTB5 SNX11 STARD10 ZZZ3 RASSF3 THOC5 TKT ZNF467 THUMPD3 TLE3 WWP2 TBXAS1 TXN TMEM154 ZNF568 REM2

Column: 41598_2017_15221_MOESM6_ESM.xlsx-GlattOut-Unnamed_619
Caption: The constructed network contained 21**5**  Supplementary Table 5
Genes (20): XKR8 TTC31 TLE4 WAS TXNRD1 TIMM22 ZNF530 ZDHHC18 TMEM11 SOS2 RBM23 ZNF592 VPS13A FAABTP TMEM127 TMEM167B STAT6 POLR1C RER1 TCEAL1

Column: 41598_2017_15221_MOESM6_ESM.xlsx-GlattOut-Unnamed_621
Caption: The constructed network contained 21**5**  Supplementary Table 5
Genes (19): NEMP2 RERE TMEM127 TMEM164 TMBIM1 CDC50A ZNF639 VPS37C XPNPEP1 POLR2M RBMS1 SP1 STK40 WBP2 UBAP1 TLR1 ZNF592 TCERG1 ZNF175

Column: 41598_2017_15221_MOESM6_ESM.xlsx-GlattOut-Unnamed_623
Caption: The constructed network contained 21**5**  Supplementary Table 5
Genes (19): FAABTP RFC1 POLR3A TLR4 SP3 ZNF675 TMEM167B TDRD3 ZNF687 UBE2B STRN4 UBE2G2 XPO5 TMEM33 WAS WDR1 ZNF286A TOM1 RCOR1

Column: 41598_2017_15221_MOESM6_ESM.xlsx-GlattOut-Unnamed_625
Caption: The constructed network contained 21**5**  Supplementary Table 5
Genes (18): TMEM41A SPOPL UBIAD1 WDR75 WDTC1 CDC50A TLR6 RECK TFE3 ZNF343 XPO6 PPIH RGS14 UBE2H TMEM59 ZNF680 TOMM70 STX10

Column: 41598_2017_15221_MOESM6_ESM.xlsx-GlattOut-Unnamed_627
Caption: The constructed network contained 21**5**  Supplementary Table 5
Genes (17): TOPORS SRGN WWP2 ZNF383 UBXN2B TMEM33 NDC1 PPM1F STXBP2 REPS2 RGS19 THOC1 TP53RK XPOT TLR8 ZNF710 WIPF2

Column: 41598_2017_15221_MOESM6_ESM.xlsx-GlattOut-Unnamed_629
Caption: The constructed network contained 21**5**  Supplementary Table 5
Genes (17): PIP4P2 XPO4 PPP1R15A YIPF3 KRABD5 RFFL RHOG UIMC1 MACO1 WRN TOR1AIP1 TADA2B TMEM50B TMEM109 ZNF516 ST6GALNAC2 TPP2

Column: 41598_2017_15221_MOESM6_ESM.xlsx-GlattOut-Unnamed_631
Caption: The constructed network contained 21**5**  Supplementary Table 5
Genes (19): TRIM59 ZNF75A THUMPD2 YARS2 RIN3 YPEL3 ST8SIA4 ZNF550 TMEM59 TALDO1 WWP2 PPP1R3B TMEM127 RFTN1 USP3 TP53INP1 MACO1 TMEM91 URGCP

Column: 41598_2017_15221_MOESM6_ESM.xlsx-GlattOut-Unnamed_633
Caption: The constructed network contained 21**5**  Supplementary Table 5
Genes (18): TBC1D14 ZNF568 COP1 STX3 TRMT5 THUMPD3 XPA ZNF804A TMUB2 ZBTB41 YIPF3 RIOK1 TNFRSF1A UROS TRAP1 TMEM164 TMEM71 USP32

Column: 41598_2017_15221_MOESM6_ESM.xlsx-GlattOut-Unnamed_635
Caption: The constructed network contained 21**5**  Supplementary Table 5
Genes (18): USP4 RPAIN TNFRSF1B ZDHHC18 PREX1 TRPM7 TRIB1 ZWILCH USP32 RGS18 YTHDC2 YIPF3 TOE1 TIMP2 ZNF607 TIPE2 TBL1X TMEM234

Column: 41598_2017_15221_MOESM6_ESM.xlsx-GlattOut-Unnamed_637
Caption: The constructed network contained 21**5**  Supplementary Table 5
Genes (19): ZZZ3 TCEAL8 RGS2 SUPT4H1 TRUB1 USP36 RPL7L1 YWHAQ TNIP1 TSG101 TMEM33 PRKACA TOP1 ZNF746 TKT YY1AP1 WAC TNFRSF1A ZDHHC4

Column: 41598_2017_15221_MOESM6_ESM.xlsx-GlattOut-Unnamed_639
Caption: The constructed network contained 21**5**  Supplementary Table 5
Genes (18): TLE4 TTC31 ZBTB47 TTC21B PRKACB TAF12 TOPORS TCERG1 RNF111 ZNF780B ZBTB39 TOM1 TNFRSF1B ZNF195 UTP20 PIP4P2 RPP30 WDFY3

Column: 41598_2017_15221_MOESM6_ESM.xlsx-GlattOut-Unnamed_641
Caption: The constructed network contained 21**5**  Supplementary Table 5
Genes (18): RPS6KA1 PRKCD TFE3 ZBTB41 ZNF91 ZDHHC18 RNF13 VAMP3 TP53INP1 WDR26 ZPR1 TM9SF1 TNFRSF10C TTC27 TNIP1 TAF5L TTLL1 TPP2

Column: 41598_2017_15221_MOESM6_ESM.xlsx-GlattOut-Unnamed_643
Caption: The constructed network contained 21**5**  Supplementary Table 5
Genes (18): TFEB VASP PTAFR TMBIM1 TNFRSF1A SKIC3 TALDO1 ZZZ3 TXNDC12 RRN3 RNF149 WDR46 ZC3H14 TOM1 IFT54 ZFAND3 TRAP1 ZNF3

Column: 41598_2017_15221_MOESM6_ESM.xlsx-GlattOut-Unnamed_645
Caption: The constructed network contained 21**5**  Supplementary Table 5
Genes (17): TOP3A ZFP36 TMEM120A TP53INP1 RNF19B THUMPD1 ZFP30 DCAF1 TDP2 TSG101 ZNF45 RTN4IP1 WIPF2 TRIM8 TXNRD1 PTK2B TUBE1

Column: 41598_2017_15221_MOESM6_ESM.xlsx-GlattOut-Unnamed_647
Caption: The constructed network contained 21**5**  Supplementary Table 5
Genes (16): TP53RK THUMPD3 TYW3 ZNF516 TLR1 RNF24 ZMYND11 PTMA TRPM7 TMEM127 XPO6 UBAP1 TTC31 VPS52 ZNF175 RXRA

Column: 41598_2017_15221_MOESM6_ESM.xlsx-GlattOut-Unnamed_649
Caption: The constructed network contained 21**5**  Supplementary Table 5
Genes (17): TSEN34 PTPRE RNF26 NDC1 TREM1 ZNF217 TXNDC12 TPD52L2 UBA1 ZNF562 TLR4 UBE2B VPS8 SAAL1 THYN1 ZNF232 YARS2

Column: 41598_2017_15221_MOESM6_ESM.xlsx-GlattOut-Unnamed_651
Caption: The constructed network contained 21**5**  Supplementary Table 5
Genes (17): ZNF234 WAC TST TRIB1 UBAP1 YPEL5 ZNF235 TLR8 MRM3 TPP2 TKT RXYLT1 UBA5 ZNF582 UBE2G2 SAMD4B PTTG1IP

Column: 41598_2017_15221_MOESM6_ESM.xlsx-GlattOut-Unnamed_653
Caption: The constructed network contained 21**5**  Supplementary Table 5
Genes (16): UBE2B UBE2W UBTD1 TRIM25 ZNF260 SC5D TNFRSF1B TSTD2 RP2 ZBTB34 ZNF286A PURA WDR4 TLE3 ZNF621 TMBIM6

Column: 41598_2017_15221_MOESM6_ESM.xlsx-GlattOut-Unnamed_655
Caption: The constructed network contained 21**5**  Supplementary Table 5
Genes (17): PXN TTC13 RPUSD4 ZNF343 TLE4 TUBA1A UBE2G2 ZNF32 SDAD1 TMCC1 ZBTB9 UBR2 TRUB1 ZNF746 WDR46 TNIP1 UFSP2

Column: 41598_2017_15221_MOESM6_ESM.xlsx-GlattOut-Unnamed_657
Caption: The constructed network contained 21**5**  Supplementary Table 5
Genes (16): UBAP1 TTC21B TMCC3 UBE2W UBXN2B TOMM70 SEMA4B UMPS ZBTB25 ZDHHC18 ZNF45 ZNF383 TMEM184B RRAGC TTC31 PYGL

Column: 41598_2017_15221_MOESM6_ESM.xlsx-GlattOut-Unnamed_659
Caption: The constructed network contained 21**5**  Supplementary Table 5
Genes (16): TPP2 ZBTB34 ZNF420 UNC119 TUBA1A SEMA4D UBE2R2 TMEM109 ZNF516 R3HDM4 ZFAND3 UBXN2B FAABTP TTC39B BLTP3B RRP1B

Column: 41598_2017_15221_MOESM6_ESM.xlsx-GlattOut-Unnamed_661
Caption: The constructed network contained 21**5**  Supplementary Table 5
Genes (16): SETD1B UPF1 ZBTB39 ULK3 UBXN2B RSBN1L TRIM59 UBA5 TMEM41A RAB3D BLTP3B ZFP36L1 UBA1 ZNF530 TMEM127 ZNF451

Column: 41598_2017_15221_MOESM6_ESM.xlsx-GlattOut-Unnamed_663
Caption: The constructed network contained 21**5**  Supplementary Table 5
Genes (14): TMEM33 UBA5 RAB5C NDC1 RTN3 UQCC1 TRMT11 BLTP3B ZDHHC18 UBAP1 URGCP ZNF117 ZNF568 SETDB2

Column: 41598_2017_15221_MOESM6_ESM.xlsx-GlattOut-Unnamed_665
Caption: The constructed network contained 21**5**  Supplementary Table 5
Genes (16): RAB7A UROS ZNF200 UBE2M ZNF614 ZNF275 MACO1 RTN4IP1 PIP4P2 UBE2Q2 USP32 ZWILCH UIMC1 USP47 SF3A3 TRUB1

Column: 41598_2017_15221_MOESM6_ESM.xlsx-GlattOut-Unnamed_667
Caption: The constructed network contained 21**5**  Supplementary Table 5
Genes (15): ZNF621 USP32 TSTD2 RAD1 USP3 RYBP ZSWIM6 USP36 ZNF599 TMEM59 SF3B2 UBE2R2 TMEM88 USP9Y UBE4B

Column: 41598_2017_15221_MOESM6_ESM.xlsx-GlattOut-Unnamed_669
Caption: The constructed network contained 21**5**  Supplementary Table 5
Genes (14): UMPS USPL1 UBTD1 VMP1 USP4 TTC21B USP32 RAD50 S100A9 SH2B2 ZNF607 TMEM71 TMEM91 ZNF675

Column: 41598_2017_15221_MOESM6_ESM.xlsx-GlattOut-Unnamed_671
Caption: The constructed network contained 21**5**  Supplementary Table 5
Genes (14): RAF1 USP4 SAMM50 ZNF641 VPS4B UROS TNFSF10 TNFRSF1A VMP1 SH3BP5L UTP15 TTC27 UMPS ZNF780B

Column: 41598_2017_15221_MOESM6_ESM.xlsx-GlattOut-Unnamed_673
Caption: The constructed network contained 21**5**  Supplementary Table 5
Genes (14): USP12 TOM1 ZNF782 TOPORS VMP1 SHISA5 ZNF827 WAC SART3 VPS13A TUBE1 USP14 RARA VPS52

Column: 41598_2017_15221_MOESM6_ESM.xlsx-GlattOut-Unnamed_675
Caption: The constructed network contained 21**5**  Supplementary Table 5
Genes (13): TOP3A SCLT1 WDFY3 TPD52L2 VPS37C UBA1 ZXDB VPS8 USP24 ZNF800 SIK3 RASGRP1 VPS4B

Column: 41598_2017_15221_MOESM6_ESM.xlsx-GlattOut-Unnamed_677
Caption: The constructed network contained 21**5**  Supplementary Table 5
Genes (13): RASSF2 USP47 UBA5 VPS8 VPS39 WDR26 WAC ZNF91 UTP15 SKA2 TREM1 TP53RK SDCBP

Column: 41598_2017_15221_MOESM6_ESM.xlsx-GlattOut-Unnamed_679
Caption: The constructed network contained 21**5**  Supplementary Table 5
Genes (13): SEPHS1 VASP UTP15 TPD52L2 WAC WIPF2 UMPS ZYX WDFY3 WAS RBBP7 TRIB1 MTREX

Column: 41598_2017_15221_MOESM6_ESM.xlsx-GlattOut-Unnamed_681
Caption: The constructed network contained 21**5**  Supplementary Table 5
Genes (13): TPP2 WDR26 WDR46 VAV1 SLC10A7 SF3B3 XPA TSG101 UNC119 WBP2 ZZZ3 RCOR1 VASP

Column: 41598_2017_15221_MOESM6_ESM.xlsx-GlattOut-Unnamed_683
Caption: The constructed network contained 21**5**  Supplementary Table 5
Genes (12): WDR46 VAV1 XPO6 DCAF1 USP12 SLC16A3 SH3KBP1 RELT TPRG1L TSHZ1 WDR59 WDR1

Column: 41598_2017_15221_MOESM6_ESM.xlsx-GlattOut-Unnamed_685
Caption: The constructed network contained 21**5**  Supplementary Table 5
Genes (12): WBP2 WDR75 VPS13C SIRPB1 WIPF2 TRIOBP WNT10B YIPF1 SLC19A1 USP9Y TTC31 REM2

Column: 41598_2017_15221_MOESM6_ESM.xlsx-GlattOut-Unnamed_687
Caption: The constructed network contained 21**5**  Supplementary Table 5
Genes (12): YIPF3 TRPM7 SLC26A2 SLA WDR89 VRK3 YPEL5 YIPF1 TTLL1 WRN REPS1 UTP15

Column: 41598_2017_15221_MOESM6_ESM.xlsx-GlattOut-Unnamed_689
Caption: The constructed network contained 21**5**  Supplementary Table 5
Genes (12): RFC1 YIPF4 TST TXN DNAAF10 UTP20 WAS SLC43A2 XPA SLC25A44 ZBTB4 ZBTB34

Column: 41598_2017_15221_MOESM6_ESM.xlsx-GlattOut-Unnamed_691
Caption: The constructed network contained 21**5**  Supplementary Table 5
Genes (12): WRN RHOG TXNDC12 SLC44A2 TSTD2 SLC36A1 ZFAND3 WBP2 XPO4 YPEL5 ZBTB9 VASP

Column: 41598_2017_15221_MOESM6_ESM.xlsx-GlattOut-Unnamed_693
Caption: The constructed network contained 21**5**  Supplementary Table 5
Genes (12): TTC4 XPO6 SLC9A1 RIC8B WWP1 ZFAND3 ZFYVE16 WDPCP VDR UBAP1 YTHDF3 SLC39A10

Column: 41598_2017_15221_MOESM6_ESM.xlsx-GlattOut-Unnamed_695
Caption: The constructed network contained 21**5**  Supplementary Table 5
Genes (12): ZNF117 WWP2 VEZT ZFP36L1 WDR75 UBE2B YARS2 SMARCAD1 RIOK1 SLC41A3 ZBTB34 TUBA4A

Column: 41598_2017_15221_MOESM6_ESM.xlsx-GlattOut-Unnamed_697
Caption: The constructed network contained 21**5**  Supplementary Table 5
Genes (12): UBE2W ZBTB4 XPO4 RNF115 ZFYVE16 DCAF1 SLC6A6 YIPF3 TYW1 SMARCE1 WDTC1 ZNF143

Column: 41598_2017_15221_MOESM6_ESM.xlsx-GlattOut-Unnamed_699
Caption: The constructed network contained 21**5**  Supplementary Table 5
Genes (12): ZNF20 UBR2 YEATS4 ZNF133 SLC7A11 UBA1 RNF125 ZBTB9 VPS37C YY1AP1 WIPI2 SMC5

Column: 41598_2017_15221_MOESM6_ESM.xlsx-GlattOut-Unnamed_701
Caption: The constructed network contained 21**5**  Supplementary Table 5
Genes (11): ZBTB1 ZBTB39 SLCO3A1 SMYD2 WAS ZNF217 RNF24 ZFYVE16 UBXN2B WRN UBA2

Column: 41598_2017_15221_MOESM6_ESM.xlsx-GlattOut-Unnamed_703
Caption: The constructed network contained 21**5**  Supplementary Table 5
Genes (12): SMAD3 WWP2 BLTP3B ZNF568 ZBTB24 ZBTB5 ZMYM3 SNAPC3 ZNF267 RORA WBP2 UBA5

Column: 41598_2017_15221_MOESM6_ESM.xlsx-GlattOut-Unnamed_705
Caption: The constructed network contained 21**5**  Supplementary Table 5
Genes (11): RPAIN UIMC1 ZBTB7B ZSWIM6 ZNF117 ZNF641 UBAP1 WDR1 XPO4 SMARCAL1 ZBTB41

Column: 41598_2017_15221_MOESM6_ESM.xlsx-GlattOut-Unnamed_707
Caption: The constructed network contained 21**5**  Supplementary Table 5
Genes (11): SMCHD1 RPP30 XPO6 ZNF792 ZBTB5 ZNF20 WDR75 SNRPD3 URGCP ZDHHC18 UBE2M

Column: 41598_2017_15221_MOESM6_ESM.xlsx-GlattOut-Unnamed_709
Caption: The constructed network contained 21**5**  Supplementary Table 5
Genes (10): ZNF263 XPOT UBE2Q2 ZFAND3 SNAP23 ZC3H8 WDTC1 RPS6KA1 SP2 USP15

Column: 41598_2017_15221_MOESM6_ESM.xlsx-GlattOut-Unnamed_711
Caption: The constructed network contained 21**5**  Supplementary Table 5
Genes (10): SNX10 SPATA2 YIPF3 RRN3 UBE3A ZNF267 ZFP36 WRN ZDHHC21 USP3

Column: 41598_2017_15221_MOESM6_ESM.xlsx-GlattOut-Unnamed_713
Caption: The constructed network contained 21**5**  Supplementary Table 5
Genes (10): SPI1 ZFP36L1 YTHDC2 SOS2 ZFP14 UBE4B WWP2 USP32 ZNF486 RSPH14

Column: 41598_2017_15221_MOESM6_ESM.xlsx-GlattOut-Unnamed_715
Caption: The constructed network contained 21**5**  Supplementary Table 5
Genes (9): SRA1 UBN1 USP36 ZMYND11 SPAG9 ZBTB39 RTN3 ZNF696 XPO4

Column: 41598_2017_15221_MOESM6_ESM.xlsx-GlattOut-Unnamed_717
Caption: The constructed network contained 21**5**  Supplementary Table 5
Genes (10): USP4 YKT6 ZNF22 ZNF76 SPEF2 UBTD1 ZBTB35 RTN4 ZBTB41 SRRD

Column: 41598_2017_15221_MOESM6_ESM.xlsx-GlattOut-Unnamed_719
Caption: The constructed network contained 21**5**  Supplementary Table 5
Genes (10): YTHDC2 ZNF3 ZNF786 ULK1 ZC3H14 ZNF146 RUNDC1 SPOPL SRSF7 VAPA

Column: 41598_2017_15221_MOESM6_ESM.xlsx-GlattOut-Unnamed_721
Caption: The constructed network contained 21**5**  Supplementary Table 5
Genes (10): RXRA ZBTB1 SS18 SRGN VMP1 ZCCHC4 UMPS ZNF83 ZNF416 ZNF175

Column: 41598_2017_15221_MOESM6_ESM.xlsx-GlattOut-Unnamed_723
Caption: The constructed network contained 21**5**  Supplementary Table 5
Genes (9): ZNF420 SRRD ZDHHC18 ZBTB41 UPF1 SAAL1 STARD10 ZNF181 VNN2

Column: 41598_2017_15221_MOESM6_ESM.xlsx-GlattOut-Unnamed_725
Caption: The constructed network contained 21**5**  Supplementary Table 5
Genes (9): SDAD1 ZNF22 USP12 SSH2 WAC ZFP36 ZBTB5 ZNF467 STAT6

Column: 41598_2017_15221_MOESM6_ESM.xlsx-GlattOut-Unnamed_727
Caption: The constructed network contained 21**5**  Supplementary Table 5
Genes (9): WDFY3 STK40 ZFP36L1 SSRP1 ZNF510 ZC3H14 UTP15 SEC22A ZNF235

Column: 41598_2017_15221_MOESM6_ESM.xlsx-GlattOut-Unnamed_729
Caption: The constructed network contained 21**5**  Supplementary Table 5
Genes (9): ZNF516 ZNF175 VASP WDR26 ZC3H8 STRADA ST3GAL2 ZNF253 SELPLG

Column: 41598_2017_15221_MOESM6_ESM.xlsx-GlattOut-Unnamed_731
Caption: The constructed network contained 21**5**  Supplementary Table 5
Genes (9): ZNF260 VEZT WDR4 ZNF234 ZDHHC21 STRN4 ST6GALNAC2 SEMA4A ZNF568

Column: 41598_2017_15221_MOESM6_ESM.xlsx-GlattOut-Unnamed_733
Caption: The constructed network contained 21**5**  Supplementary Table 5
Genes (9): ZNF570 STX10 WDR46 ZFAND3 ZNF235 ZNF280B SEMA4B VPS37C STAT3

Column: 41598_2017_15221_MOESM6_ESM.xlsx-GlattOut-Unnamed_735
Caption: The constructed network contained 21**5**  Supplementary Table 5
Genes (9): SEPHS1 ZFP14 STXBP2 ZNF3 ZNF614 VRK3 YPEL5 ZNF286A SUDS3

Column: 41598_2017_15221_MOESM6_ESM.xlsx-GlattOut-Unnamed_737
Caption: The constructed network contained 21**5**  Supplementary Table 5
Genes (9): ZNF302 ZMYND11 ZNF621 ZBTB4 WAS SUMF2 SUPT7L ZNF343 SETDB2

Column: 41598_2017_15221_MOESM6_ESM.xlsx-GlattOut-Unnamed_739
Caption: The constructed network contained 21**5**  Supplementary Table 5
Genes (9): SF3A3 SUPT4H1 ZNF383 ZBTB9 WBP2 ZBTB35 ZNF343 SYNCRIP ZNF649

Column: 41598_2017_15221_MOESM6_ESM.xlsx-GlattOut-Unnamed_741
Caption: The constructed network contained 21**5**  Supplementary Table 5
Genes (9): ZNF383 ZNF420 WDR1 ZFYVE16 ZNF175 SH3BP5L ZNF746 SVIL TADA1

Column: 41598_2017_15221_MOESM6_ESM.xlsx-GlattOut-Unnamed_743
Caption: The constructed network contained 21**5**  Supplementary Table 5
Genes (9): SHQ1 ZNF181 ZNF45 WDR75 ZNF790 TADA2A ZMAT2 ZNF420 SYNJ1

Column: 41598_2017_15221_MOESM6_ESM.xlsx-GlattOut-Unnamed_745
Caption: The constructed network contained 21**5**  Supplementary Table 5
Genes (8): ZMYM3 TAF12 ZNF800 ZNF22 WDTC1 SIGLEC9 ZNF451 TADA2B

Column: 41598_2017_15221_MOESM6_ESM.xlsx-GlattOut-Unnamed_747
Caption: The constructed network contained 21**5**  Supplementary Table 5
Genes (9): ZNF510 ZNF235 ZNF467 TALDO1 WIPF2 ZNF117 ZWILCH TBL1X SIRPA

Column: 41598_2017_15221_MOESM6_ESM.xlsx-GlattOut-Unnamed_749
Caption: The constructed network contained 21**5**  Supplementary Table 5
Genes (9): WIPI2 TCF12 TBC1D14 ZZZ3 ZNF217 ZNF248 ZNF512 SLC11A1 ZNF568

Column: 41598_2017_15221_MOESM6_ESM.xlsx-GlattOut-Unnamed_751
Caption: The constructed network contained 21**5**  Supplementary Table 5
Genes (8): ZNF570 ZNF230 TFE3 WWP2 TBL1X ZNF558 ZNF260 SLC12A9

Column: 41598_2017_15221_MOESM6_ESM.xlsx-GlattOut-Unnamed_753
Caption: The constructed network contained 21**5**  Supplementary Table 5
Genes (8): ZNF566 SLC15A3 ZNF614 ZNF267 TBXAS1 XPA TFEB ZNF280C

Column: 41598_2017_15221_MOESM6_ESM.xlsx-GlattOut-Unnamed_755
Caption: The constructed network contained 21**5**  Supplementary Table 5
Genes (8): ZSWIM6 XPO4 ZNF302 ZNF621 THUMPD1 TCERG1 ZNF568 SLC16A3

Column: 41598_2017_15221_MOESM6_ESM.xlsx-GlattOut-Unnamed_757
Caption: The constructed network contained 21**5**  Supplementary Table 5
Genes (7): THUMPD3 ZNF570 TFE3 ZNF32 SLC16A5 ZNF649 XPO6

Column: 41598_2017_15221_MOESM6_ESM.xlsx-GlattOut-Unnamed_759
Caption: The constructed network contained 21**5**  Supplementary Table 5
Genes (7): THYN1 TGFA ZNF614 ZNF320 ZNF675 SLC19A1 YARS2

Column: 41598_2017_15221_MOESM6_ESM.xlsx-GlattOut-Unnamed_761
Caption: The constructed network contained 21**5**  Supplementary Table 5
Genes (7): ZNF649 SLC22A4 ZNF343 TGFBR2 YIPF3 ZNF746 TIMM21

Column: 41598_2017_15221_MOESM6_ESM.xlsx-GlattOut-Unnamed_763
Caption: The constructed network contained 21**5**  Supplementary Table 5
Genes (7): ZNF800 ZNF345 TIMM22 ZNF664 SLC25A32 YPEL3 TIMM23

Column: 41598_2017_15221_MOESM6_ESM.xlsx-GlattOut-Unnamed_765
Caption: The constructed network contained 21**5**  Supplementary Table 5
Genes (6): YY1AP1 TLE4 ZNF383 ZYX SLC36A1 ZNF675

Column: 41598_2017_15221_MOESM6_ESM.xlsx-GlattOut-Unnamed_767
Caption: The constructed network contained 21**5**  Supplementary Table 5
Genes (7): ZZZ3 TM2D2 ZNF678 ZBTB41 TLR1 ZNF451 SLC39A10

Column: 41598_2017_15221_MOESM6_ESM.xlsx-GlattOut-Unnamed_769
Caption: The constructed network contained 21**5**  Supplementary Table 5
Genes (6): TMEM109 TMEM184B KRABD5 SLC43A2 ZBTB7B ZNF461

Column: 41598_2017_15221_MOESM6_ESM.xlsx-GlattOut-Unnamed_771
Caption: The constructed network contained 21**5**  Supplementary Table 5
Genes (6): FAABTP TMEM127 ZNF782 ZNF510 ZC3H14 SLC44A2

Column: 41598_2017_15221_MOESM6_ESM.xlsx-GlattOut-Unnamed_773
Caption: The constructed network contained 21**5**  Supplementary Table 5
Genes (6): ZNF514 TMEM41A ZNF91 TMEM164 ZDHHC18 SLC6A6

Column: 41598_2017_15221_MOESM6_ESM.xlsx-GlattOut-Unnamed_775
Caption: The constructed network contained 21**5**  Supplementary Table 5
Genes (6): ZER1 SLC9A1 ZNF558 ZRANB2 TMEM33 NDC1

Column: 41598_2017_15221_MOESM6_ESM.xlsx-GlattOut-Unnamed_777
Caption: The constructed network contained 21**5**  Supplementary Table 5
Genes (6): PIP4P2 SLCO3A1 ZNF568 TMEM88 ZFAND3 ZWILCH

Column: 41598_2017_15221_MOESM6_ESM.xlsx-GlattOut-Unnamed_779
Caption: The constructed network contained 21**5**  Supplementary Table 5
Genes (6): TOP1 ZFP36 ZZZ3 TNRC18 ZNF639 SMARCAD1

Column: 41598_2017_15221_MOESM6_ESM.xlsx-GlattOut-Unnamed_781
Caption: The constructed network contained 21**5**  Supplementary Table 5
Genes (5): SNRNP40 ZNF22 TOR1AIP2 ZNF664 TOM1

Column: 41598_2017_15221_MOESM6_ESM.xlsx-GlattOut-Unnamed_783
Caption: The constructed network contained 21**5**  Supplementary Table 5
Genes (5): ZNF235 TP53INP1 ZNF675 TOMM70 SPI1

Column: 41598_2017_15221_MOESM6_ESM.xlsx-GlattOut-Unnamed_785
Caption: The constructed network contained 21**5**  Supplementary Table 5
Genes (5): TREML2 TOP3A ZNF467 ZNF678 SPIN1

Column: 41598_2017_15221_MOESM6_ESM.xlsx-GlattOut-Unnamed_787
Caption: The constructed network contained 21**5**  Supplementary Table 5
Genes (5): TRIB1 SRRD ZNF516 TPP2 ZNF782

Column: 41598_2017_15221_MOESM6_ESM.xlsx-GlattOut-Unnamed_789
Caption: The constructed network contained 21**5**  Supplementary Table 5
Genes (5): TRA2B ZNF91 ZNF592 TRIM25 ST3GAL2

Column: 41598_2017_15221_MOESM6_ESM.xlsx-GlattOut-Unnamed_791
Caption: The constructed network contained 21**5**  Supplementary Table 5
Genes (5): ST6GALNAC2 ZNF614 TRPM7 ZNHIT6 TSEN34
